Paper: PMC6745825
Gene lists read by software from the paper's tables and supplementary files (Rummagene). Names were converted to human gene symbols, whatever the organism studied; row order is not kept.

Column: CAM4-8-5760-s004.docx-0-Supplemental_Table_S4_Genes_with_copy_number_variation_in_type_2_PRCC
Caption: control data, reveals differences between localized and advanced‐stage type 2 PRCC (Figure 4A,B, Table **S4**)  Click here for additional data file
Genes (5): PTK7, TSPAN32, EGLN1, TTPAL, ASH1L

Column: CAM4-8-5760-s004.docx-0-Supplemental_Table_S4_Genes_with_copy_number_variation_in_type_2_PRCC_3
Caption: control data, reveals differences between localized and advanced‐stage type 2 PRCC (Figure 4A,B, Table **S4**)  Click here for additional data file
Genes (7): SMYD3, VPS13B, SLC66A2, MBP, TXNL4A, CTDP1, KCNG2
